Source: Rummagene, which extracts columns of genes from supplementary tables. Genes are given as human symbols even where the study used another organism, and not in the table's order.

Genes (1912): DDTL, ADCY4, TINAGL1, CNN3, WDSUB1, OPCML, PUS1, CD44, PTGES, MMP19, TSPAN11, RSPO1, MISP3, CRLF1, STX1A, SLC6A17, MITF, GJC2, SGCD, BHLHE22, ZNF880, RNF128, CHSY3, TXLNB, STMN2, CDO1, JAK3, PPFIA4, FGF14, CPNE7, RNF208, SLC2A10, WRN, MACROD1, ICOSLG, TMEM64, FBXO44, ITSN1, PRSS3, EYA2, NPAS1, AR, SYDE2, SLC9A7, KCNE4, FMO4, PTK2B, ADM, NPHP3, DKK1, PCSK7, NLGN1, PGGHG, RBP4, FGF13, CFB, SCARF2, SIX1, PPL, ABCC9, KCNN4, GCH1, HOXC12, LXN, E2F1, ANGPTL2, PLD6, BMPER, CACNA1A, PRSS23, CCDC74A, CAVIN2, HSPA12B, ABCA5, PCDH10, NABP1, HSPA4L, PAPLN, CNIH3, PTN, TMOD1, OPN3, MFSD2B, ARHGEF28, GREM2, SEMA3C, FCRLB, ADIRF, MYPN, B3GALT4, BDKRB1, EFNB2, ATXN7L2, KIF20A, MGP, AVPI1, STON1, PTPRF, NRP2, LYN, ANXA6, RASSF4, MMP3, TACSTD2, RFX2, NKX3-1, FZD4, TTPAL, STX1B, CXXC5, AURKA, BCR, ADH1B, NR2F1, FLI1, STK38L, PSAT1, CPLX1, DAPK1, CARD10, EPB41, MYO10, PRICKLE2, NTN1, ARHGEF17, ATP10D, ACP3, ITGA8, BRCA2, CYB5A, CYP7B1, PODN, TRIM7, TP53I3, CLDN4, MAF, PPP1R3G, PIGT, TIGD2, ARHGEF3, APLP2, RIMBP3C, GFPT2, CLTCL1, GATA6, MYH11, CACNG7, DLG3, B3GALT2, NCAM2, ZNF778, ARHGEF5, TAFA2, ANGPTL1, AOPEP, ARHGAP29, FRMD5, IFI30, PPAN-P2RY11, EPSTI1, CYP20A1, ECM2, CRISPLD2, EFNB3, ID3, CDC50B, ZGRF1, HSD3B7, APCDD1, MELTF, CA11, COLQ, LIF, MTMR11, MIOS, GDF10, ALDH1A3, PRUNE2, KIAA0825, MAMDC2, PDK4, DLGAP1, CNIH2, ACP7, IL7, NLGN2, USP46, PPFIA3, RCAN3, MARS2, FLRT2, CHD7, SLC46A3, CIART, BRIX1, DIRAS3, CNKSR3, DENND2D, DHFR, DNAJC6, SAMHD1, CTTNBP2, RAMP1, MMP11, C5orf63, AJAP1, CLDN11, SAMD10, ANKRD37, TMEM132A, HRCT1, TPM1, RCSD1, RGS7, SLAMF8, UPP1, CCN1, GPAT3, CFAP251, PDGFRL, LPXN, IGFN1, MAFB, RPGR, DTX4, FGF1, TMEM35A, ZFP36L2, LAMA5, ACTA2, ZNF235, DENND2A, PKIA, CH25H, HTRA3, CA12, CAPN3, DIO2, RETREG1, CHDH, KIF17, CUBN, CLDN23, GFRA1, TMEM178B, METTL27, STK4, RASSF5, STAR, ASB9, MAPK8IP1, GLUL, KICS2, SERTAD4, STUM, ME1, KLF11, C1orf115, NAIP, VEGFA, TP53INP2, MGARP, COX11, RAB11FIP4, PTHLH, SYNPO, ABRACL, PLEKHA8, SOX9, RIMS1, VIT, DMAC2L, AZIN2, IL33R, KCNQ3, CAMKK1, MGAT5B, LRRTM1, GBP1, CRCP, PCYT2, ZNF69, SIK1, ZNF215, CDCP1, WASF3, MAP2K6, ZNF320, SEC14L5, LOXL4, TFPI2, CDC7, TIPE1, L3MBTL3, PCDHGA11, LEPR, C1QTNF5, RHBDF2, VWCE, SLC5A3, TMC7, ASPHD2, F3, ZSCAN9, BNC2, SERPINB7, MEST, PCNX2, CXCL6, TPBGL, GMIP, LPIN3, RALGDS, ADH1A, ASPA, LTBP4, NOS3, SLC35D1, MCTP1, GUCY1A2, FKBP5, DUSP16, RASD1, PHLPP1, NRM, C10orf90, SYNPO2, MNS1, HAPLN3, PRXL2B, DLK2, FMO1, TMCC2, MRGPRF, GNB4, SLC16A5, PLXDC2, ABCC3, TRIM14, MYBPH, SALL2, FOS, SYT15B, AMOT, HYKK, FMNL1, LURAP1L, SYT12, SUSD3, ARRDC4, PRKCH, NFIL3, PHLDA1, ABL1, PRNP, RCAN2, MBLAC1, WNT7B, SAMD3, MAP4K3, ZNF699, HIF3A, BMERB1, SLC1A2, SFRP4, SHISAL1, ISLR, MOB3B, FOSB, TUT1, CCDC85A, SOX13, MYLK, F2RL1, FAR2, IL1R2, PTPRH, COL8A1, TG, KRT34, ERRFI1, SHTN1, GREB1L, DOK6, MRPS6, HOXC13, MAOA, MKX, H4C9, OLFML1, SEPTIN1, EGFL7, MAMLD1, CSF1R, SMARCD2, NFATC2, BGN, ABLIM2, DGAT2, PLXNB3, C5AR2, HAND2, DNM1, CNGA3, GPHRA, TNFRSF11B, BCL2, LY96, DNAJA4, SVEP1, B4GALNT4, ENPP2, OXTR, LRP1B, TMEM192, ADSS1, PRKAG2, FMO5, S100A10, CORO2A, PARM1, GSTT2B, ZC3H12A, PCDHGA8, NT5DC3, FLVCR2, FAM180B, EPHA2, ARHGDIB, CPXM2, DYNLT5, KRT15, ADAMTSL4, HENMT1, SHB, CTSD, GPAM, SLC22A17, ANKRD50, CHN1, SERPINB2, SLITRK4, A2M, MARCHF10, BIRC3, FRAS1, HLA-DRB1, CCDC126, STAP2, CMKLR1, COL6A2, MEIS3, AGMAT, SPAAR, ELFN1, HSPB2, CDKL1, SEPTIN11, RBMS3, GPRASP2, TIAM1, SLC6A15, PIF1, ZBTB46, KCNE3, TENT5A, MT1E, SERINC2, ANKRD24, SOCS2, HMOX1, NGF, RAB27B, MAGI1, CHST15, CDC20, HVCN1, COL8A2, ZNF468, TCEAL3, HPS5, STEAP4, TRAF3IP2, PCSK9, CPXM1, PLAU, HES1, OMD, IL32, JUN, CEP170, INA, ANK2, CFHR1, FAM167B, WNT5A, RNF144B, ARC, CLCN4, BANK1, HOXC8, GAS7, ADAMTS1, ADH1C, LPCAT2, FAM107A, S1PR3, PDGFD, CCDC9B, EBF3, NTNG1, MMP16, DOP1B, AFAP1L1, CADM3, EFHD1, GRIA1, LAMA2, LIN7A, SLC1A3, KALRN, ACAN, LACTB, GIPC2, SLC22A23, DPYSL3, AFF3, ACKR3, LAMA4, GPC6, PHKA1, GALNT12, IGSF3, RAB3B, G0S2, DCBLD1, FUCA1, CCBE1, TRIM59, ZEB1, RHOBTB3, NFIA, IGF1, PCDHGC3, MAMSTR, VGLL3, INMT, ITPR1, C1orf198, SP9, ITGA5, ATP1B1, CAMK2A, GRN, CREB5, AREG, TBXA2R, PLTP, NFKBIZ, SERPINA3, MYORG, PDE3A, NIBAN1, SERPINE2, LRRC75A, GALNT9, IRAK3, CNN2, CCIN, ATP7B, GALNT17, TMEM86B, ARSI, CASS4, CRIM1, ZNF34, VAMP7, ZC3H11A, PALM2AKAP2, BAZ1A, TTYH2, SMAD6, TMEM45A, TEX2, TMEM63A, STX3, SPTLC3, PPP1R14A, NUAK1, TMEM220, SLC7A5, RAPH1, NR1H3, NACAD, ADAMTS3, SLC19A2, CYTH3, ACSF2, FRZB, CCNE2, PTX3, PREX1, SLIT2, PLA2G4A, BCAS1, CDC42EP2, DUSP1, SESN3, FAM20A, SYT15, KCND2, SLC52A2, COL6A6, CITED4, FAP, FAM234B, CGNL1, CERS6, CACNB2, IGF2BP3, MYD88, NCALD, PECAM1, CELSR3, NPTX1, ABI3BP, TNXB, IPO5, MB21D2, MECOM, UCP2, SAXO1, SYNJ2, MX1, LRRC8B, FXYD5, IFI44L, FAT4, ARRB1, SLC37A1, MTSS2, PHC2, CLCN5, ELOVL3, VAT1L, H1-2, ARMC8, PTBP3, SMKR1, RUNX2, RIN3, FIBCD1, MAOB, TEDC2, NRCAM, STC1, FXYD1, SPACA6, ENOX1, SRGAP3, SIDT2, DTL, CYP19A1, CBX1, MAGEE1, CAMK1D, MMP2, TRH, CD55, CD34, LAPTM4B, EMP3, MMP23B, ARL4C, TSPAN18, RAB3A, PIP5KL1, SLC29A4, ARMC2, CTSK, CMKLR2, PER1, ACSL1, DRP2, ANKRD34A, MAP1A, ACTRT3, FAM171A2, DLGAP5, FKBP1B, TMEM204, SYT11, TNFAIP6, FIBIN, COLEC11, VCAM1, ARNT2, NHERF1, GPR4, CSMD2, MT1M, C22orf23, FAT3, PTPN22, SMIM43, IL11, IL17RD, FAM81A, PTPRG, CES4A, ADGRL2, ANO4, SESN2, COL4A1, ADAMTS16, SLC6A9, SPARCL1, EDNRB, TOM1L1, KIT, PCOLCE2, CRPPA, DMKN, PDLIM5, GCNT1, ALDH1L2, COL27A1, CPA4, KIRREL3, TREH, H2BC12, ADORA1, WWC1, MYCBP2, RASSF3, RFX3, ERV3-1, CES1, CLGN, GDF6, IL4R, RND2, FAIM2, ETV1, HLA-DRA, SCN1B, WNT9A, GK, STEAP3, KBTBD11, ACTN1, FZD7, AHNAK2, EVA1C, PDPN, PRRT1, TLR3, LRRC49, AK9, CEP70, C1QL1, MRAS, PTPRN, KIAA1755, GRIA3, ZBTB16, SH2D4A, REPS2, ABCA9, FGF18, ITPKC, ADHFE1, SYNGR1, NUDT16, MTHFD2, NAALADL2, MAPT, SYNM, TPD52L1, COX7A1, ROR1, ADAMTS4, TENT5B, RASA4, NHSL3, F2RL2, MAGED4B, SCUBE3, ADGRG6, SLC8A1, GSG1, PLAT, ANKRD1, GPD1L, MAP3K7CL, TBXAS1, SPART, ABLIM3, ECHDC3, NTAQ1, TUBB2A, TP63, EEF1AKMT4, IGFBP3, LOC728392, ITGA10, CNTNAP4, ZNF423, SLC44A3, CTSH, CMPK2, KLF2, DHRS13, TGFB2, HLA-A, ST8SIA1, CNEP1R1, COL9A3, FHL1, LMO7, MYO15B, ADAMTSL1, HOXB8, PLCB4, IL18R1, TNNT3, PTPRB, PSMA5, TRPC4, RARRES2, DGCR6, GPRC5C, TRIB3, STK17B, DCHS1, CXCL12, TCEAL9, DPP7, SAMTOR, AEBP1, DRC3, MMP1, ACAP3, GNB3, CCNB1, KLHL25, PILRA, ARRB2, OAF, CCDC81, SPINT2, ZNF385B, IGSF8, TMEM119, THBS2, ITGA2, VKORC1, FBLIM1, RNF217, KCND3, TMEM200A, ITGA1, CCN4, PODXL, TNPO1, ELFN2, PALM, LGI2, ARHGAP31, KCNB1, ESM1, RHOJ, LFNG, TBX3, ADRA2A, CIT, PEAK1, INKA2, PODNL1, CLEC14A, SHROOM4, SLC2A1, N4BP3, FN3K, LOC102723996, SEMA6B, TMTC1, GEM, ADGRE5, PTCHD4, CTSA, DNAH10, FHDC1, CCNL1, EGR3, ZNF281, CYFIP2, SH2D5, CDC42EP3, CLSTN2, RFC2, FAM227A, MFSD2A, CLEC3B, MYH3, HSPB1, LARP6, HTATIP2, HIP1R, ABCA3, RNF112, STC2, NEFL, INHBE, ABTB3, STARD4, ITM2B, COL13A1, CHST2, SORT1, IKZF2, MID2, NUAK2, ZNF445, THBD, LDLRAD3, MALL, ANK1, TMEM59L, PRDM1, COL4A5, PLAUR, TNFRSF6B, SPEG, INAFM2, TCEAL1, SLFN12, PPP1R14C, ENO2, TIMP1, SUGCT, TENM4, C11orf52, SELENOP, SRRM3, CFD, IGFBP7, FCMR, ELANE, SKP2, APCDD1L, ITGBL1, FBN2, GDF1, BIN1, IGSF10, PHGDH, SMIM10, DHCR24, GCNT4, NHS, PDZK1, ATP6V0E2, ITGA3, MFAP3L, RAB40A, EEIG1, SULF2, FAM50B, BHMT2, ARHGAP44, DSE, CLIC3, ZNF33B, ABHD2, OLFM1, HIVEP2, SLC25A4, KCNT2, ENPP1, PLEKHG5, GAS6, GADD45A, C3orf80, KY, HELLS, MISO1, MTSS1, NEDD9, RNF150, TENM2, GPR68, GLI1, RIPOR2, AQP1, ADGRG1, CD7, PHEX, RNF207, PCDH12, LMCD1, DYNC1I1, ZNF470, PCDHGB5, TIMP3, ITPR2, GSTT2, MLXIPL, CD40, ZNF551, ALPL, HACD2, TNFSF10, ALOX15B, SPRY4, METRNL, NPR3, CLU, MLPH, FAM110A, GRIN3B, RAPGEF5, ACSS3, RAB11FIP2, GJB2, ITGB2, ADAMTS14, RARRES1, AGRN, VWF, DEPP1, TOR4A, COL10A1, KCTD14, INPP4B, NRROS, GPRIN1, HSD17B8, PCGF5, AOX1, SSC5D, COL4A2, SINHCAF, CPT1C, MARCHF3, PSIP1, GLDN, IL36R, GUCA1B, NYAP1, SQLE, HECW1, RPS6KA2, ARRDC2, DES, IL27RA, FERMT1, PLEKHA2, PROB1, CEBPD, COLGALT2, SMPDL3A, EXD2, SPON2, RELN, FCHO1, MEGF6, H2AC11, CALCRL, CDH23, PLEKHG2, ZC3H12C, GK5, GALM, SLCO4A1, TMEM144, ARMC12, MYL9, MAP3K5, FOXO1, DPT, ALPK2, PLIN4, FADS1, GINS2, ADGRF5, LIMCH1, ECM1, B3GNT5, PDLIM1, RNF157, BEAN1, NTN4, POLR1G, NPIPB2, BMP2, FPR1, GPR162, RMI2, RGS2, GBGT1, COL17A1, GAS2L3, LPAR2, TRPC3, NPR1, DDR1, JADE1, CEND1, TRAK2, MMP7, ADA2, COL4A4, RASL11B, TOMM40L, SAPCD2, SLC4A4, PAPPA2, LRRTM2, TTYH3, DRAM1, ENG, SHROOM3, PLPP2, SWAP70, CCDC74B, NCKAP5, ZNF521, KLHL26, KCNS3, USP51, FADS2, TMEM132B, ARHGEF6, GABRE, TRAF5, THSD4, LAMB3, MTARC2, RASSF8, CENPQ, PRIM1, TAGLN, TUBB3, HLA-G, KYNU, PRRG1, COL15A1, AASS, E2F8, KCNJ2, CIITA, TVP23C, GADD45B, DUSP6, TET1, ADAMTS15, TMEM86A, IQCK, MDGA1, DAW1, KCNMA1, CTDSPL, MYEOV, KLF15, COL9A2, CPM, ANO7, ACKR4, NT5E, LMOD1, SHC3, ADAMTS6, LHFPL2, POLE2, HGF, LOC112694756, ZBTB12, OSGIN1, FOLR3, TMEFF1, NXN, ITGB3, KCNJ8, LRFN1, PSAP, HOXC11, PAFAH1B3, HS6ST1, FOXP1, APLP1, MYO1B, FMN1, IL16, ADAM22, NKD1, NUDT4B, HLA-C, KCNG1, MMP15, ACE, ST6GAL1, FCGRT, ETV5, MORF4L2, GALNT1, ZNF883, KRT7, SMARCD3, PTH1R, TEK, FBXO32, IL17RE, IL13RA2, TRAK1, DIRAS1, URB1, ZFP36, IGF2, DAAM2, NEFM, MYO1F, FAIM, RHPN2, DOK5, C1QTNF2, DUSP10, IL1RN, CHAC1, GCHFR, DSN1, FADS3, CHI3L1, PIK3C2A, PLA2G2A, CAMK2N2, LDB2, GJA1, ENTPD7, CYP26B1, TMEM164, MSRB1, PLXNA2, IL33, NEXN, BMAL2, ATP8A1, MDK, NUDT14, HLA-DPA1, CCDC68, H2AJ, NGFR, RSPO3, DCBLD2, FNDC1, NAP1L5, C14orf132, CPZ, FZD5, ACOT4, TRIL, NPL, CFH, COL14A1, HLA-B, LARS2, ETS1, TRAM1, RFX8, MREG, GOSR2, SLC7A6, ORAI3, PRR19, LRP3, CSF1, FAM171B, LYPD1, CHCHD7, NIM1K, NOG, IRS2, CRACR2B, BSN, FAM124A, PLEKHA4, PTGIS, SLC7A11, CYB5D1, CIDEB, CHI3L2, WNK4, PTPRO, HS3ST3B1, SLA, SLC16A3, ETNK2, HSD11B1, WDR76, ADAM11, RGS20, CORIN, BDH1, KCNQ5, CTXN1, BMAL1, NGEF, HSF4, SLIT3, PKD1L2, PDZD4, DPF3, CORO6, PSME3, SH3RF3, CABYR, OPRL1, SHLD1, BPIFB4, VASP, TPM2, H3-7, EXT1, EPHB1, EGR1, HHIP, WNT2, NIPAL2, AXIN2, MXRA5, NPTXR, POU2F2, BDKRB2, SEC14L2, INHBB, SLC43A2, ADGRB2, SLC2A5, ELAPOR2, HHIPL1, NES, SETMAR, STXBP5, NANOS1, GRAMD2B, DMC1, AGTR1, ZNF84, ATF5, TOX2, RGN, YPEL4, ARVCF, CIB2, SERPINB9, SCD, PPARGC1A, PALLD, GXYLT2, IGFBP2, DHCR7, LSAMP, SELENOI, KIF26B, CRABP2, FSTL3, RTL9, ANKRD29, CLCA2, ADM2, CCDC69, SLC26A6, CHST1, ENDOD1, CERS1, C12orf56, TOX, KIAA1671, CCN5, CHST7, KCNK6, TANC1, ASNS, CEBPA, SLC39A8, CALCOCO2, SLC40A1, DBP, ENPP5, LRRC17, FXYD6, ITGA9, KHK, CAMK4, TNFSF9, ST8SIA4, SERPINF2, TCEAL4, SEPTIN4, RBPJ, EHHADH, SCN2A, STARD10, RTN4RL2, TEF, MASP1, ZBTB42, SLC44A1, ZDHHC14, DBNDD1, GPR39, PGPEP1, CHAMP1, NOVA1, NINJ2, RANBP17, ROR2, STK32B, RTL10, KCNK15, CORO1A, RIN1, BCL2L2, HACD1, EHBP1L1, PGAP2, LY6E, FMOD, PCOLCE, STAC, ZNF8, TSHZ2, CPEB1, FOXO3B, ABHD8, ADARB1, SERTAD2, IGFBP5, ARHGAP28, CADM4, SAT1, NID2, CLIC2, ZNF469, CLIC6, PCDHGC5, IFI16, ADAM12, MAGEL2, RAET1G, F2R, SECTM1, JPH2, LYNX1, KLF4, RHOBTB1, TNFRSF8, PCDH9, RNF182, ITGA4, TMT1A, NEGR1, SCNN1A, TSLP, BRSK1, COL18A1, CLDN7, ZNF57, MMRN2, COXFA4L2, RAP1GAP2, CLMN, P2RY6, SLC29A1, LRRC2, ANGPT1, COMP, CCDC15, LRRC73, CRY2, FGL2, APOD, NKAIN1, PRR33, AMIGO2, KCND1, SSPN, PRDM16, ACSL5, FSD1, IRAG1, C1GALT1, ANKFN1, E2F7, FNDC5, SLC35F5, MT1X, SLC17A9, NHERF2, ARHGEF26, ARHGEF4, NALCN, SEMA3A, NR1D2, VEGFB, NXPH4, LPAR1, FMO3, MT2A, MATN3, C2, RASL11A, ADAMTS2, ID2, POLR1F, CITED2, EBF2, RPS6KA5, S100A4, KLF5, GALNT16, LMO4, NRK, KRT19, RAB17, ADRA2C, BMP4, IL7R, AGT, VLDLR, TSC22D3, RHOB, CCDC170, ITPR3, HR, SYNDIG1, TRPS1, TRIB2, SLX9, MTR, E2F2, PKNOX2, CSDC2, MYCL, PLEKHG3, TMEM102, PKIG, IL4I1, DUSP2, LARP4, RGS16, SEMA3D, SH3PXD2A, GAS1, SSX2IP, AOC3, RHBDL1, EPHB3, EPB41L4A, SV2A, CIC, CD74, GPNMB, MFGE8, TMT1B, ARHGAP22, SHOX, COPS8, GPM6B, LBH, CCN3, RASL12, TMEM176B, CBR3, PGM5, H2AC25, LMO3, PATJ, HNMT, ADCY1, SPIRE2, LOXL1, NOX4, RHOQ, RGCC, GPER1, CYP11A1, HSPA2, SDCCAG8, DDIT4L, SYPL2, SPRY1, PRR15, PHLDB1, PLD1, IKZF4, GLIPR2, FNDC10, SSC4D, LIMD2, VCAN, CCDC159, ADRA1D, LIG1, YPEL2, NPHP1, ZDHHC2, PRR5L, HMGA1, ALCAM, ALDH1B1, ATOH8, MOXD1, PARD3B, SCARA5, SLC38A4, MGST2, APBB2, KCNJ6, GPHRB, GALNT10, CPPED1, SPAG4, B4GAT1, SNAI1, PGM2L1, MYADM, FAM47E-STBD1, SLC14A1, CNN1, PTPDC1, DPP4, PCED1B, MAP2, EGR2, TNS3, KCNK3, HRH1, RAD54L, SYNE2, EFR3B, COLEC12, LGALS3BP, KLF17, SUSD1, SVIL, PLPP1, CFI, VPS33B, PRCD, HLA-DOA, KIAA1549L, FGF16, GALNT18, PAMR1, COL7A1, AK1, SCG2, EEPD1, LDHD, CCDC102B, MCF2L, SPRED3, PIR, DUSP23, CHCHD10, ZNF662, THRB, ASF1B, SUSD2, SPARC, LOC102724428, PRG4, INHBA, ARHGAP27, TPPP3, CDH13, ZNF436, MMP9, ARID5A, FOXN3, C1QTNF7, FBLN5, LEP, TAFA3, FGF7, TRPC6, SMOC2, OAS1, PPP2R2C, COL12A1, DNAJB4, FHOD3, EPHB4, EXTL1, OFD1, COL5A2, PGF, KLHDC7B, OSBP2, ESYT3, RGS9, CCN2, ACSS1, FBXL22, SYT7, MAP7D2, ESCO2, NEK10, PPFIBP2, SMAD7, CD68, ASIC1, ZNF365, HMCN1, BTN3A3, NFXL1, SMURF2, SFR1, TLR4, MYOM1, MYH15, DEPTOR, TIMP4, SNED1, NECTIN1, PIANP, FGD4, RGS4, TIPE3, TFEB, TSPAN15, PIK3R1, PLEKHG1, MYO16, PYGM, TNIP3, MAFF, CTSF, C11orf96, ADAMTS8, BACH2, RAB11FIP1, PLEKHG4, DCAF12L2, ATP10A, EPHB6, PI16, NLRP10, MATN2, IL17RC, DNAJC22, NOTCH2NLR, SOD3, ADPRHL1, PIM1, DUSP5, TLE2, LRIG1, SRGN, STMN3, PELI2, TMEM150C, BAMBI, COL24A1, TRNP1, SIGLEC15, BCAM, CYP27A1, HIPK2, KLF3, SLC7A14, PLCL1, HPD, PISD, MCAM, PER3, TRAF1, TTC14, GLS, DMD, PCSK6, ZNF106, CBX2, PTCH2, IRAK2, HEXIM2, RANBP3L, MARCHF9, LRFN5, CDKN2D, ZC3H12D, CSRP2, KRT14, CSGALNACT1, ADAMTS9, NTM, ADTRP, EYA1, SCARA3, RASGRP3, WNT11, ADAMTSL3, BRME1, RDH5, CRMP1, MROH6, NOCT, PNPLA3, LIMS2, ITPKA, PER2, INSYN2B, LGR4, CERS4, SLC35E4, INSYN2A, DDAH1, PACSIN3, MSANTD3, GYPE, SPTBN4, NTSR1, P4HA1, PIP4K2C, DSP, ZNF704, NKAPL, MYCBPAP, SLC25A23, MPP4, BNC1, RGMB, RASSF2, RAB39B, S1PR5, HIVEP3, FAM131B, FOXO3, THBS1, TRIOBP, ELL2, H4C8, EDN1, EXOC6, COL11A1, NID1, AKR1C2, DLG2, ACTG2, ANXA10, SORBS2, FBXO43, PAWR, LSP1, RAB6B, GPC3, SH2D2A, RASL10B, BAALC, CFAP119, FAM111B, FNBP1L, LRATD1, SLC7A8, EOGT, IGFBP6, ARHGAP20, HCFC1R1, GSTM5, NR1D1, PSD3, SORBS1, CD9, CILP2, PRKCZ, MAPRE3, HUNK, RTN1, CTSL, PRKD1, NLGN3, FER1L6, IGDCC4, SDC1, GGN, TRABD2A, SBSN, TMEFF2, BBC3, XDH, HECTD2, TXNRD1, TASP1, UGP2, H2BC4, PLCB1, RCOR2, ESPNL, EVI2A, TCF7, PTPN18, SH2D3A, SNX9, PLXDC1, SEMA3B, P4HA3, SEMA5A, OLFM2, LRRN4CL, UQCRC1
Column: 13287_2021_2508_MOESM5_ESM.xlsx-Sheet1-Gene_ID
Caption: Supplementary Figure S2b and the full list of DEGs was shown in Supplementary Table **S3**  Additional file 5: Table S3. Full list of DEGs (uhASCs vs dhASCs)

Genes (354): HMGA1, RAB40A, CYP26B1, INA, CPM, AURKA, HLA-C, CYP20A1, RNF112, PDGFD, HGF, PER2, LIMCH1, WNT2, LRRC17, DPP7, MORF4L2, ADGRB2, ESYT3, FBN2, MLPH, JADE1, EPHB3, COL18A1, LPAR1, KCNE4, MMP2, COL6A2, TEX2, CD74, CBX1, FAM50B, AK1, PHLPP1, CHST15, IL17RC, SLC22A23, RAPH1, DRAM1, LYPD1, ANKRD24, LPIN3, SAMD3, GLS, KLHL25, EPHA2, GOSR2, ADAMTSL1, ABHD8, CYP19A1, DTL, NTN1, GPD1L, B4GALT7, MYD88, OFD1, FAM20A, SDC1, GALNT16, LSAMP, GFRA1, NT5DC3, CDC42EP3, RDH5, CTSF, CLEC14A, ITPKC, PALM2AKAP2, BBC3, ADARB1, THBS2, HAND2, NTN4, TFEB, COL27A1, FRAS1, ADIRF, CLIC6, HSF4, COL5A2, IPO5, PAPLN, MAP3K4, KCNG1, NID2, ANKRD29, CLDN11, TBX3, MYO10, MX1, TOR4A, FZD7, MAGI1, HUNK, ABCC3, ITGA8, LGI2, FIBCD1, AFAP1L1, GPNMB, GPRIN1, CCN5, ITPR3, ARHGAP22, RACK1, PLAT, RUNX2, IRS2, PLCB1, DUSP5, CDKN2D, DIO2, GAS6, PREX1, SLC16A5, GRAMD2B, MAP1A, LIF, MRAS, KCNE3, CTDSPL, SYT15, APLP2, DRC12, PGGHG, PACSIN3, SMOC2, COX11, ITPR2, RNF217, MYLK, COL9A2, GALNT1, PRKCZ, ABI3BP, BAZ1A, MFGE8, PLAUR, GLUL, SEMA3B, TSC22D3, ACTN1, NOG, CRABP2, ARHGEF17, BCL2, MAPT, MAFF, KCNN4, LRFN5, FAM20C, NEGR1, ADCY9, CEP70, SPARC, SLIT2, GLIPR2, COL4A2, CD40, FLI1, HS6ST1, COLEC12, GCNT1, HPS5, SLC16A3, PTPRF, IGFBP5, DPF3, CNEP1R1, COL4A1, FBXL22, F3, ESM1, FKBP5, CRMP1, ARNT2, ACE, NAALADL2, ROR2, ADAMTS4, DEPTOR, RNF157, PSME3, GJA1, GPR68, ETS1, ADAMTS2, IL4I1, NT5E, STX3, CD44, OXTR, VCAM1, PRNP, ALDH1B1, CNIH3, MMRN2, PPP1R3G, SLC2A1, DSN1, MSRB1, CD68, ARHGAP20, ASPA, MDK, DHFR, ITM2B, HOXC11, PPFIBP2, KICS2, PLEKHG2, TNFRSF8, P4HA3, BSN, LMCD1, LAMA4, PRSS23, ZC3H12A, FRZB, FGF18, PGF, CHST1, DDR1, CCDC69, BCR, ARSI, ELFN2, CERS4, CCNB1, CIT, GALNT10, SOD2, AGAP3, SPON2, PGM2L1, ARRB1, PPP1R14C, FSTL3, ARMC8, CLU, B3GALT4, ACSL1, GPC6, TNFRSF11B, CH25H, AMPD3, SPRY1, NRCAM, ADRA2C, CHST7, HR, SVIL, GATA6, EPHB4, ECM1, CYTH3, FOSB, MASP1, DLG3, FBXO32, CTCFL, MGST2, LRFN1, PRKCH, ADRA2A, LMOD1, NFIL3, NLGN2, MYCBP2, EVA1C, BIN1, COL8A1, DUSP6, KIF20A, VEGFA, RNF144B, MAP2, EPSTI1, ABL1, MAFB, KLF4, PDPN, HTATIP2, CIITA, NUAK2, SSPN, TNXB, DLGAP5, MELTF, ATP10A, ITGA5, PPP1R14A, MDGA1, NTNG1, PEAK1, HNMT, COL15A1, PRDM1, NPHP3, OPN3, MGP, CORO6, NRP2, LGR4, LPAR2, SESN2, HIVEP2, CALCOCO2, SHB, CA12, GPER1, FADS2, GPC3, IL17RD, PTX3, MAP3K5, TMT1A, S100A10, HIVEP3, ALDH1A3, CEND1, KCNK6, DPYSL3, NUDT14, DHCR24, MT1X, ADAMTSL4, ITGA3, RHOBTB1, E2F2, MT-ATP6, TRAF1, ADGRG1, ANKRD34A, BMPER, RHOB, FOXO1, OPRL1, GALNT12, GRIA1, AK9, MYL9, PTH1R, MIOS, IL7, KCNQ5, SIX1, PRICKLE2, FAM110A, PIP4K2C, RASSF2, BRME1, DCBLD2, MAP4K3
Column: 13287_2021_2508_MOESM7_ESM.xlsx-string_interactions-node1
Caption: shown in Fig. 6h. The PPI network interaction metadata was listed in Supplementary Table **S5**  Additional file 7: Table S5. The PPI network metadata

Genes (367): NRP2, NOG, RNF157, TRAK1, COL6A2, SVIL, PRDM16, SH2D3A, HTATIP2, SMOC2, PIP4K2C, GPC3, GALNT17, TACSTD2, CHST15, WASF3, RAPH1, PLAT, MIOS, SYT12, FSTL3, S1PR3, LIMCH1, TNFRSF8, PGF, NR2F1, ADAMTSL4, PRDM1, PLIN4, RASSF2, STEAP4, HAND2, SHB, MYCL, NIPAL2, IRS2, COL5A2, PER2, OXTR, ADAMTS4, TP53I3, TRABD2A, WNT9A, SYNPO2, HMGA1, RETREG1, SOCS2, NRCAM, MEGF6, RASGRP3, CEP70, INA, SLC6A15, LPIN3, PLAUR, CAVIN2, SIX1, IL4I1, ADRA2C, COL9A2, SLC2A1, BCL2, KLF4, SAPCD2, STX3, KLF3, LSP1, MOXD1, COL18A1, TNXB, MYO10, SDC1, THSD4, BIN1, SPART, RNF144B, SLC9A7, VEGFA, ARRB1, CD68, ITGA3, COL4A2, MAFF, E2F2, DHCR24, FADS2, PI16, TRIOBP, CD44, COLEC12, MMP2, NTNG1, COL4A1, PDGFD, PACSIN3, PTH1R, TTPAL, SLC29A1, RAB6B, MELTF, MGST2, NHERF1, SMARCD2, TSPAN11, AMPD3, LRFN5, PLCB1, EPHA2, RTN4RL2, SLC2A10, GPRIN1, TRIL, COX11, PRICKLE2, PPL, IL7, PTPRG, KIF20A, TMEM200A, SLC39A8, PRNP, TEX2, HOXC12, RACK1, VCAM1, SLC16A3, TNFRSF11B, MLPH, RAB40A, PILRA, MTSS2, CHST7, LURAP1L, NANOS1, WNT2, ZNF470, PODNL1, F3, FIBIN, DRAM1, FXYD5, SYNE2, MTR, URB1, NCALD, GAS6, FBN2, SYT11, SEMA3B, NEFL, TBX3, OFD1, SLIT2, TMT1A, PGM2L1, SPEG, KCNE4, MAP3K5, KCNN4, MREG, MDK, PPFIBP2, GPNMB, NTN4, EPHB4, RUNX2, TRAF3IP2, PHLPP1, CDKN2D, CYP26B1, EHBP1L1, LGI2, RHOJ, LSAMP, DSN1, KCNS3, ITM2B, THBS2, TRAF1, NAALADL2, SYT15, MAFB, MRAS, FAM20C, MT-ATP6, HSF4, BCR, GRIA1, GALNT12, LIG1, ACSL1, RHOBTB1, HGF, SPARC, RNF112, HLA-C, RNF217, THRB, TFEB, GCNT1, GOSR2, TFPI2, TSC22D3, SSPN, ZNF521, MAPT, ADAMTSL1, NFIL3, SQLE, CEND1, BCL2L2, P4HA3, ECM1, COL27A1, RCSD1, TMEM119, GPR162, TMEM132B, GJA1, GPR68, ZFP36, LYPD1, SYNPO, SLC37A1, MX1, TENM2, CIITA, FAM20A, YPEL2, RASSF4, CD74, GPC6, NUDT4, LMCD1, PTBP3, SPRY1, ITPR3, AK9, ST8SIA4, DTL, NHS, SH2D4A, NKX3-1, WNK4, IGFBP5, ZNF106, SOD2, ESM1, IGF2BP3, LRFN1, STC2, TSLP, GPER1, SHROOM3, MMP19, PCSK7, NLGN2, TANC1, NID2, DLGAP5, PLEKHG1, ARHGAP22, ROR2, GLUL, TXNRD1, GEM, MECOM, ITPKC, TTYH3, MAGI1, ADGRB2, MAP1A, HS6ST1, ESYT3, SLC22A23, CHST2, MAP3K4, IL17RD, LPAR1, NEGR1, ADRA2A, SLIT3, RDH5, DDR1, MYLK, GLS, ITGA5, AHNAK2, PRSS23, PDPN, DHFR, TASP1, CYP19A1, CRABP2, CAMK1D, MT-ND6, OPRL1, MYL9, KCNQ5, RGCC, GATA6, KCNG1, PRKCZ, NT5E, ITGA8, DPYSL3, IPO5, CNIH3, TAGLN, PUS1, LRRC17, PRKCH, FOXO1, KLHL25, MSRB1, LAMA4, PTPRF, SESN2, MFGE8, SDCCAG8, LGR4, PPP1R14C, SYNM, MAP2, RHOB, MIS12, CPM, PAPLN, MYD88, CCNB1, PPP1R14A, PAPPA2, LIF, SAT1, COL8A1, NABP1, DSE, ZNF215, TOR4A, LRP3, MDGA1, CTSF, PHGDH, ETS1, MMRN2, TRPS1, TMEM63A, RHBDL1, FGF18, MGP, FBXO32, SPON2, EPHB3, TNS3, S100A10, ECM2, SVEP1, FOSB, PSME3, LMOD1, NTN1, CCNL1, RFX2, CLU, KCNE3, PTX3, LPAR2
Column: 13287_2021_2508_MOESM7_ESM.xlsx-string_interactions-node2
Caption: shown in Fig. 6h. The PPI network interaction metadata was listed in Supplementary Table **S5**  Additional file 7: Table S5. The PPI network metadata

Genes (821): GRHPR, ADIRF, PFKM, PYCR3, KIF3A, TTN, ZNF814, ZNF718, ZFHX3, MIOS, ACAD8, UBA6, LEPROTL1, ESM1, ETFBKMT, ECSIT, ICAM3, EFHC1, PCLAF, KCNQ5, ERGIC1, GRIA1, AADAC, PTER, NBPF1, PLCB1, ANKRD11, GPT2, COLEC12, LYL1, SERPINB8, DIP2A, SYT15, ZNF518A, IPPK, ROR2, FAM43B, IL17RD, TULP4, PLPP7, WIPI2, ZNF836, CPZ, ARHGAP20, AKIRIN2, ADAM33, GLS, PAPPA2, RALA, ZNF765, COX19, PMEPA1, CYBA, GLYATL1, DTL, PHLDB1, STIM2, OR7D2, GALNT17, SYNPO, AGAP9, CHST1, NUDT2, C2CD3, DNAAF11, PCDHGA8, PPP2R3A, GID4, TMEM132B, PBX1, DMAC2, PCNT, DNHD1, PPFIA1, PCDHA4, LRBA, ZFX, RGS12, PARP11, ABCA2, MTMR7, FBXO22, ZNF528, MEIS1, BAZ1A, DRC10, FGF18, PCDHGB4, ALMS1, CLASRP, RIMBP3, LRCH3, NAMPT, ANKRD13C, VPS13B, CD74, PPP1R13B, FAM120A, MTERF4, NQO2, CLPTM1L, EHBP1, LRRN3, PLEKHG1, DNMT3A, ZXDC, KIAA1549, THAP10, DDX17, ZBTB20, LRRK2, TWIST1, DDX11, TMEM255B, RPL21, ZBTB21, ZNF451, RAPH1, CSMD1, SGK3, KCNC4, NBR1, HSP90B1, HYAL1, ZBTB46, MRFAP1, CERS5, CSAD, ASXL2, TMEM181, ZNF746, C4A, NPIPB12, FYRD1, TRIM16, STRBP, SYNE2, TMF1, EFL1, GALNT16, ST3GAL1, SERF1A, MAP3K7CL, LCA5L, ERN1, DIDO1, STX2, SIRT4, PRKCH, SSBP1, HUNK, PRDM16, MMADHC, ERCC4, NFATC4, RAD9B, ADPRH, H2BC21, PLCL1, HIVEP3, PRICKLE1, RHBDL1, ZNF662, PDE5A, C2orf42, ADGRD1, HR, VPS37B, HYLS1, ZFYVE26, SLFN13, QRFP, FARP2, ASCL2, RIOK2, FDX1, SLC30A4, USP33, TRAF4, ZNF280B, LSP1, CD274, PHF10, STAT5B, SEC11A, AFDN, IFT122, MYCL, ST3GAL5, DGAT1, WDCP, ZDHHC3, COL9A2, C2orf92, RCHY1, ZSCAN22, RAB6B, ZNF470, H3-7, TSLP, TMEM178A, SLC16A3, SLC22A5, FAH, SLC16A1, ZNF763, ASPA, MIER1, VPS54, JHY, ZSWIM6, NRDE2, CA12, SYTL2, SET, CUL9, RASGRP3, GNB5, GCC2, MMS22L, ALOX12, ATF3, TBC1D4, DZIP3, DIO2, TRPV4, KBTBD8, ELMO2, PTH1R, EHD4, RALGAPA1, WNT2B, CWF19L1, PCDHGA2, ALKBH3, FAS, ARF3, APBA2, ANKRD36, COQ7, OTULINL, MMRN2, CSTB, MINDY1, RNF133, ZNF396, ZNF813, PLD4, DUS2, FAM133B, ATP5MC3, DCAF10, ADAP1, ANKEF1, PRDM1, GOLGA8O, SLC39A1, ZNHIT2, SACK1H, NOP56, LRRC46, HNRNPLL, ARID3B, DNAAF19, RMDN3, BRIP1, RNF41, LIFR, STARD5, GPD1L, MTMR3, FANK1, ETV2, NHSL1, DEMA1, CEP295, LUC7L3, KDM6A, VARS2, HOMER1, ZNF215, NBPF14, DIO3, ZNF177, TAF1C, DNAAF4, PPP1R14C, KRABD5, BCR, PANX2, CDK5R1, MED11, LRFN1, NEK11, KDM4D, IMP3, PNPLA8, MUC1, SHMT1, RPAP2, PRPSAP2, ZNF284, DMAP1, VAC14, FAM120C, CCDC88A, H2BC11, ADAMTSL1, TXNL1, PRRT2, CCDC77, STEAP2, SNX29, SERF2, SPEF2, GPSM1, FBXO24, ARHGEF37, TPGS2, NRCAM, DNAJC18, NPIPB5, NAALADL2, ZNF462, RAB40A, TRAF3IP2, SLC2A14, ANKMY1, ICE2, EGFL6, TMUB1, ZNF33A, FANCD2, TRIM7, EHD1, RAB11FIP3, SLC9A7, FOSB, SZT2, DCLK1, CDK11A, NLRX1, GIT1, MORN1, SLX1B, CIT, SEPTIN9, ZDHHC14, CNKSR2, ANKRD18B, MCTP2, ZNF706, CCDC69, KHDC1, ZNF438, MAML1, HGF, ZNF106, PER2, ZNF852, TXNRD3, SLC37A1, RAPGEF3, LIPI, ARHGAP21, NPIPA8, MECOM, MBD5, ZNF584, NSUN3, CEP112, ITGA7, KIAA0319L, DOCK4, RGPD2, USP30, CNIH3, CAPN15, APTX, MYO19, NLRP1, ZNF445, GPC6, CBX1, PHF6, TERF1, GNB2, INA, POLD1, MTHFR, MARCHF5, EFCAB13, XPO4, SLC9A5, KBTBD4, RIBC2, CACNB3, PIGA, SMTN, STARD8, PPP2R3C, FBXL22, TMEM185A, SKIC8, AHDC1, FAM53A, BCAR1, IDUA, OAS2, ZNF493, CDH11, AHCY, KLHL33, NEGR1, MAP2, SHB, NIF3L1, MAPKAPK5, LIMCH1, GNPDA2, LIN7B, KIF16B, PCSK7, TIGD2, AEN, PSMC1, JADE3, UBFD1, RABL2A, ATXN7L1, OPRL1, CLASP1, HNRNPUL1, ACAD10, GPHN, QRICH2, AP3S2, REXO5, VDR, PCMTD2, GOLGA8N, FAM120AOS, S100A14, IFITM3, FOXO1, BBC3, IL3RA, CIRBP, SLC7A14, TMEM92, MAP3K5, CENPE, RIF1, ZC2HC1C, TERF2, OXTR, TSPAN18, AQP3, ANKRD29, PIK3R3, HOXB5, RNF152, C13orf46, ADNP2, DDX31, MT-ND5, FKBP9, MAGED4, STX10, CDON, ARSB, PGK1, AQR, AGAP3, RETREG1, ARHGAP17, RBM4B, ZNF607, THAP9, GPR156, IQSEC2, SAMD3, PIP4K2C, ATP2C1, VPS35L, AK9, ODAD1, TONSL, TNFRSF8, KDM4B, ZNF384, GATD3, LTBR, RCSD1, SH2D3A, PPFIBP2, AKR1C1, LGI2, PRKCE, INTS2, TAF5L, TADA2A, P2RX6, KCNQ1, ENOSF1, TRMT1, AFG3L2, PDPK1, USP34, TRNT1, DPF3, CCDC146, CTCF, BRCA1, SLC22A4, BACH1, LZTR1, MUC20, FOXO3B, ARHGAP39, ZNF473, AKAP19, RWDD1, HOOK3, CENATAC, SCARB2, PCNX4, PGM2L1, BSN, IL21R, GOSR2, FTO, FHDC1, CALHM6, E2F2, IRAK1BP1, FAM78A, HSFX2, ELFN2, ZNF254, KRI1, RIMBP3B, TTC38, FAM162A, NTN1, MAPT, NUDT14, CCDC92, HTR7, ZNF322, WNT2, SFN, SCRIB, PFKFB2, LPAR1, FBXO32, AKAP8, NOMO2, SEL1L3, ZNF682, NUDT1, ZNF658, STARD9, FNIP2, ZNF675, ZNF211, HOXC12, CDK16, PSRC1, RNF217, MEF2A, ADORA2A, ELOB, MT-CO3, SLC29A3, TIGD1, TLE5, CKMT2, ITGB8, SLC7A6OS, GPR85, TNRC18, KLHL23, DGKQ, SPATA33, PAN2, ZNF235, AKR1E2, ARHGAP4, FOXF1, MATCAP1, TBC1D31, BEAN1, DCP1A, TSPAN11, TMEM65, LSAMP, KIAA0586, IQCJ-SCHIP1, PRPH2, KIF27, MATCAP2, CALM3, GOLGA4, C19orf18, STAC3, DCHS1, CCDC169, LARP1B, CAV2, ZSCAN23, ENDOV, TMEM233, PSMD8, CRAMP1, SLC30A1, COL27A1, MAP2K7, PRDM11, IFT70A, FBXL8, SUSD5, NHS, POC1B, CHST8, WDR19, ZNF480, PIGX, ENKUR, PIBF1, STK40, HGS, UTP23, SYT12, L2HGDH, MBD3, HLA-F, DBNDD2, HIRA, AFG1L, KIN, TYW1, CEMIP2, KNL1, GATAD2A, FRZB, CKAP5, SRP72, ST8SIA4, XPNPEP3, PCDHB7, ZNF394, TBC1D14, CEP43, PLA2R1, BSDC1, ZNF490, PRDM8, ESYT3, NUDT4B, LBHD1, PMCH, KRT222, DENND2B, NOG, TPST1, LRRC37B, PTPN4, MT-ATP6, COLGALT1, RESF1, SRGAP2B, MAP3K20, ZNF273, FBXO25, PCDHB9, BOLA2B, TRAPPC9, WASHC2C, C15orf61, ZNF638, TIMM21, ZNF680, NRXN3, SMAD9, POLR2H, TTC23, L3MBTL2, MISO1, TMEM91, MEAK7, PLCD4, PPP1R1C, REX1BD, ROGDI, WDR83, EXOSC1, CHST7, PHKB, SMARCA2, GPRC5A, ANO8, HSF4, SAMD15, ACER2, SLC27A3, KLHDC4, ZNF397, MECP2, ULBP3, ZNF85, CIITA, FASTKD1, UHRF2, CNTLN, RPP38, KANTR, FBH1, SPATA13, SNRPE, DENND2C, LNP1, SUFU, MAD1L1, ARSG, LRFN5, PLXNA3, CREB1, FEM1A, DBH, HP, ADGRB2, ADARB1, ARMCX4, GLIS3, RIPK3, DBF4B, ZNF180, NPIPB13, NBPF26, UBN1, SLC35H1, ODAD4, ROCK1, SHROOM3, ZNF17, ANKRD23, KIF23, NT5C1B, ACSF3, NDUFB11, SRGAP1, DNAJC13, COL4A2, TACSTD2, PFAS, RAB9B, TTC39B, PPP1R26, NUCB2, CCZ1, MEX3D, CRTC3, ZDHHC23, EIF2B5, NT5DC3, PPP1R16A, COPB2, BBS4, USP47, NPC1, TOX4, TRMT44, SDHA, EEF1A1, RPS6KA1, PDE4DIP, WNT9A, SENP6, ZNF570, MYL6B, WRAP53, CLSPN, ZMYM4, GABARAP, TRIP4, NGLY1, DIS3, ZNF222, CCDC183, VEPH1, NOTCH3, ITGB1, PLEKHA6, TRPS1, FRAS1, GATA6, OBSL1, FAM20C, SREK1IP1, ZNF548, ZNF471, SETD4, STPG1, ADGRG1, ZNF585A, ZNF404, TAF6L, HOXB3, ACOT2, DRC4, PLIN4, ECM2, WDR81, GAPDHS, TTC28, PRKN, MELTF, C2CD5, RRP1B, RAD52
Column: 13287_2021_2508_MOESM4_ESM.xlsx-Sheet1-Gene
Caption: in Table 1, and the full list of DMGs was shown in Supplementary Table **S2**  Additional file 4: Table S2. Full list of DMGs (uhASCs vs dhASCs)

Paper: PMC8411547 (part 2 of 3)
